Source: Rummagene, which extracts columns of genes from supplementary tables. Genes are given as human symbols even where the study used another organism, and not in the table's order.

Genes (13): BBS9 C12orf57 C2 C3 C4A C5 C6 C7 C9 NUCLEOLIN PLAC8 SUPT20H TBL1XR1
Column: 13059_2018_1392_MOESM2_ESM.tsv--Clade
Caption: these species, based on the common NB-ARC domain. The resulting phylogeny was sub-divided into **2**  Clade memberships of all NLRs present in the tree in Fig. 1 and corresponding integrated domains present in NLR-IDs (evalue <= 0.05). (TSV 157 kb)

Paper: PMC5819176
